Paper: PMC10239239
Source: Rummagene, which extracts columns of genes from supplementary tables. Genes are given as human symbols even where the study used another organism, and not in the table's order.

Column: tacg-16-111.pdf-1-Channelrhodopsin-2
Genes (9): CHM, CNGA3, CNGB3, PDE6A, PDE6B, RLBP1, RPE65, RPGR, RS1
